Paper: PMC4905456
Source: Rummagene, which extracts columns of genes from supplementary tables. Genes are given as human symbols even where the study used another organism, and not in the table's order.

Column: oncotarget-07-11033.nxml--Adaptor
Caption: or epigenetic mechanisms could promote TK-driven oncogenic signaling, thus enhancing malignant cell transformation (Table **1**)  Status of small adaptors that negatively regulate TK signaling in human cancersSOCS1HypermethylationHypermethylation/Gene lossDown-regulationUp-regulationSOCS2SOCS3HyperphosphorylationSOCS4SOCS5SOCS6SOCS7SLAPGRB10GRB14LNKMIG6
Genes (10): GRB10, GRB14, SH2B3, SOCS1, SOCS2, SOCS3, SOCS4, SOCS5, SOCS6, SOCS7
